Paper: PMC11850796
Source: Rummagene, which extracts columns of genes from supplementary tables. Genes are given as human symbols even where the study used another organism, and not in the table's order.

Column: 42003_2025_7738_MOESM3_ESM.xlsx-Table_1-Gene_Symbol
Genes (68): IKBKB, YWHAQ, MAP3K7, HSPB1, TP53, CRK, AKT1, JAK2, IL4R, BRAF, SRC, JAK1, RELB, STAT4, LCK, IRS1, ITGB3, RPS6KA5, RELA, STAT1, MDM2, SNCA, CHEK1, NFKBIE, IGF1R, PTK2, MAP2K1, BCL2L1, BAD, NTRK2, AKT1S1, CDKN1A, BCL2, SHC1, STAT6, STAT3, NFKB2, CHEK2, CCND1, MTOR, GSK3B, CAT, BAX, GAB2, PLK1, CREB1, STAT5A, RPS6KB1, EEF2K, BID, SMAD3, GRK2, PPP1R1B, SMAD2, MYC, NFKBIA, EIF4E, VASP, LYN, IKBKG, PPARG, JUNB, RB1, MAP2K4, MAPT, MAPK14, ATF2, PPP1CA
